Gene lists read by software from the paper's tables and supplementary files (Rummagene). Names were converted to human gene symbols, whatever the organism studied; row order is not kept.

Genes (9): TIMP1, ADAM8, IFI30, SPP1, ITGAX, APOC1, GAPDH, HAMP, P3H1
Column: CAM4-13-e7315-s001.docx-0-Gene

Genes (8): TIMP1, HAMP, SPP1, IFI30, ITGAX, APOC1, P3H1, ADAM8
Column: CAM4-13-e7315-s001.docx-3-ID

Paper: PMC11117457
